Gene lists read by software from the paper's tables and supplementary files (Rummagene). Names were converted to human gene symbols, whatever the organism studied; row order is not kept.

Genes (21): IL16, PPP1R9B, MAST3, PRX, DLG1, SNX27, LIMK2, NHERF1, PDLIM2, HTRA2, PTPN4, MAGI3, LIMK1, DVL2, LIN7B, MPP7, SIPA1, RAPGEF2, MPP1, SNTB1, DVL3
Column: ijms-23-07010.nxml--Unnamed_8
Caption: with HKMtb (A) and MC (B) are shown in Figure 5 and listed in **Table 2**  PDZ DEGs in DCs stimulated with HKMtb and MC. Gene expression level (log2 mean fold change) subjected to one-way ANOVA with a Dunnett’s test. Statistical significance was set at p < 0.05Gene NameDEPTORPATJARHGAP21DLG1DVL2DVL3ERBINHTRA2IL16LIMK1LIMK2LIN7BMAGI3MAST2MAST3MPP1MPP6MPP7PDLIM2PRXPTPN4SDCBPSIPA1SLC9A3R1SNTB1SNX27

Genes (24): MAST3, DLG1, NHERF1, LIMK1, SNTB1, SNX27, TJP2, PDLIM2, TAX1BP3, PPP1R9B, MAGI3, SIPA1, LIN7B, SIPA1L1, DVL3, ERBIN, LIMK2, PTPN4, MPP1, PRX, MPP7, HTRA2, IL16, DVL2
Column: ijms-23-07010.nxml--Unnamed_10

Genes (17): LIMK2, SNTB1, MPP7, DLG1, LIMK1, PTPN4, IL16, MAST3, MPP1, PRX, SNX27, LIN7B, DVL2, HTRA2, SIPA1, MAGI3, NHERF1
Column: ijms-23-07010.nxml--DCs

Genes (18): PRX, SNX27, IL16, TJP2, MAST3, HTRA2, MAGI3, DVL2, PTPN4, NHERF1, DLG1, SIPA1, DVL3, MPP7, SNTB1, MPP1, LIN7B, LIMK2
Column: ijms-23-07010.nxml--Unnamed_2

Genes (19): SIPA1, MPP1, DVL2, LIMK2, HTRA2, MAGI3, LIMK1, MAST3, NHERF1, SDCBP, LIN7B, SNX27, TJP2, DLG1, MPP7, DVL3, IL16, SNTB1, PTPN4
Column: ijms-23-07010.nxml--Unnamed_4

Genes (21): PTPN4, SNTB1, MAGI3, SIPA1, DVL2, MPP1, LIMK1, SNX27, SDCBP, IL16, NHERF1, MAST3, DLG1, TJP2, PRX, LIMK2, ERBIN, DVL3, LIN7B, PDLIM2, MPP7
Column: ijms-23-07010.nxml--Unnamed_6

Genes (26): MAGI3, ARHGAP21, MAST3, MPP7, SDCBP, SIPA1L1, ERBIN, PATJ, TIAM1, HTRA2, IL16, DLG1, LIMK2, DVL3, LIN7B, PPP1R9A, APBA3, MPP1, PDLIM2, LIMK1, CYTIP, MAST2, PTPN4, PTPN13, SIPA1, PRX
Column: ijms-23-07010.nxml--Unnamed_12

Genes (25): IL16, PATJ, MPP1, LIMK1, DVL2, MAST2, NHERF1, PRX, ARHGAP21, HTRA2, PDLIM2, SIPA1, MAST3, SDCBP, PTPN4, DVL3, DEPTOR, DLG1, ERBIN, LIN7B, MPP7, SNX27, LIMK2, SNTB1, MAGI3
Column: ijms-23-07010.nxml--Unnamed_14

Paper: PMC9266728
